Paper: PMC8960276
Gene lists read by software from the paper's tables and supplementary files (Rummagene). Names were converted to human gene symbols, whatever the organism studied; row order is not kept.

Column: fnmol-15-810081.nxml--Gene
Caption: SCN1A mutation (S1328P) displayed a reduction in Na+ current amplitude (Sun et al., 2016) (**Table 1**)  Summary of human iPSC-derived cultures on epilepsy related to ion channels and mTOR pathway mutationsIon channelSCN1AKCNQ2KCNT1mTOR pathwayTSC1/2DEPDC5CDKL5UBE3AMECP2
Genes (7): SCN1A, KCNT1, DEPDC5, KCNQ2, UBE3A, CDKL5, MECP2
